Paper: PMC4551475
Source: Rummagene, which extracts columns of genes from supplementary tables. Genes are given as human symbols even where the study used another organism, and not in the table's order.

Column: pgen.1005432.s004.docx-0-Gene_symbol
Caption: was found to be overexpressed in myopia and suppressed in hyperopia (Fig 1 and **S1 Table**)  Gene set enrichment analysis–correlation with the depth of the vitreous chamber.(DOCX)  Click here for additional data file
Genes (112): CLIP3, MICOS10, BNIP3L, GDI2, PSMB5, SEC61A1, KCNB1, CAMSAP1, ZNF267, E2F4, TSR3, ARHGEF12, EPB41L2, LRPPRC, GABARAPL1, COMMD3, WDR31, NFAT5, MRPL44, CNOT2, NUCKS1, ABCD3, PAPOLA, RBBP8, RGS9BP, CCDC136, ANKS1A, AKAP12, STRC, COX11, HDGF, NLK, ATP5MC1, CEP85, WDR77, ATP6V1F, TOP2B, ETFRF1, CNTNAP2, APLP2, LBH, DHX40, IARS1, OSBPL1A, MPRIP, VIP, SPRYD3, IDH3A, CLU, SEPTIN4, PRKAR1A, ERLEC1, STRADB, CFAP36, MORF4L2, RAB10, BTD, SYS1, RPRD2, TVP23B, RAX2, SMC1A, ANP32A, ADD3, RB1, SNW1, TMBIM6, CCNB2, DDX5, ACAD8, SEPTIN7, SNAP25, PODXL, LGALS8, ZFP91, CCNA2, OSBPL2, SPON1, WNK1, RNF187, RBM26, KIFAP3, STK40, CBX3, NTRK2, CALB1, PCDH9, RETREG3, ZC3H13, NCAM1, CCNI, DGKE, ATP11B, TAOK3, SERBP1, ZNF275, DST, SCAMP1, COX4I1, CCNB1, PTPRF, SDHC, CREG1, SMARCB1, SMN1, JAK1, CELF2, DDIT4, CNIH1, RAB18, MPEG1, DENND4B
